Paper: PMC11906587
Source: Rummagene, which extracts columns of genes from supplementary tables. Genes are given as human symbols even where the study used another organism, and not in the table's order.

Column: 41420_2025_2365_MOESM1_ESM.docx-2-Gene
Genes (5): CTNNB1 GAPDH IGF2BP1 METTL3 YBX1
